Paper: PMC6770851
Source: Rummagene, which extracts columns of genes from supplementary tables. Genes are given as human symbols even where the study used another organism, and not in the table's order.

Column: cells-08-01027.nxml--Gene_Symbol
Caption: California, Santa Cruz (UCSC) in silico-pcr program (http://mgc.ucsc.edu/cgi-bin/hgPcr). The designed primers are listed in **Table 2**  Primer sequencesPTPRCADGRG3RELBIL1BCD86MMP19MMP9MMP1ELF1USP3BBS4TSC1EXOC4FGFR1TFAP4ELK3FOSBFOSFOXJ2ERGCREB1VTNATXN2LEGR1YARSCD9POGZ
Genes (27): ADGRG3, ATXN2L, BBS4, CD86, CD9, CREB1, EGR1, ELF1, ELK3, ERG, EXOC4, FGFR1, FOS, FOSB, FOXJ2, IL1B, MMP1, MMP19, MMP9, POGZ, PTPRC, RELB, TFAP4, TSC1, USP3, VTN, YARS1
